Source: Rummagene, which extracts columns of genes from supplementary tables. Genes are given as human symbols even where the study used another organism, and not in the table's order.

Genes (23): SPP1 TRDMT1 NOP2 TNFRSF11B TET1 BGLAP TET2 NSUN6 COL1A1 SPARC TET3 NSUN7 ALKBH1 YBX1 NSUN3 NSUN5 RUNX2 ALYREF BMP2 RUNX1 NSUN2 BMP7 NSUN4
Column: 41598_2025_Article_94215.nxml-Table_1-Gene

Paper: PMC11928510
